Paper: PMC6591946
Gene lists read by software from the paper's tables and supplementary files (Rummagene). Names were converted to human gene symbols, whatever the organism studied; row order is not kept.

Column: 12967_2019_1914_MOESM1_ESM.docx-0-Variables
Caption: other ARL members in glioma remained unknown. We collected expression and survival data of **1**  Additional file 1: Table S1. Prognostic values of differential expression genes of ARL members in GBM
Genes (12): ARL11, ARL13B, ARL15, ARL16, ARL2, ARL3, ARL4A, ARL4C, ARL5A, ARL6, ARL8A, ARL8B

Column: 12967_2019_1914_MOESM4_ESM.xlsx-Sheet1-516_common_elements_in_CGGA_TCGA_and_REMBRANDT
Caption: genes were found in the intersection of the three datasets (Fig. 5a, Additional file **4**)  Additional file 4: Table S3. Common genes related to ARL3 in the CGGA, TCGA and REMBRANDT
Genes (512): ABCC3, ABHD6, ABRAXAS2, ACP2, ACSS3, ACTL6B, ACTN1, ACTN4, ACTR1A, ADAM12, ADAM9, ADAMTS1, ADCY2, ADD3, ADM, ADO, AJAP1, AKAP6, ALCAM, ALDOC, ANKRD26, ANKRD46, ANXA1, ANXA2, ANXA5, ANXA7, APOBEC3C, ARAP3, ARHGDIG, ARL3, ARMC1, ARMH3, ARPC1B, ARSJ, ASB13, ASCC1, ASCL1, ATP10D, ATP1A3, ATP2B2, ATP5F1C, ATP6V1G2, ATRNL1, B4GALT6, BACE2, BBS10, BCL3, BCL7A, BEX1, BGN, BHLHE40, BSN, BST2, BTBD8, C10orf88, C11orf71, C1R, C1RL, C1S, C5AR1, CA12, CACNG2, CACYBP, CAMK2G, CAMKV, CAMLG, CAMTA1, CASP4, CASP8, CAST, CAVIN1, CBLN1, CCN1, CD151, CD200, CD248, CD2AP, CD44, CD93, CDC123, CDC42, CDH18, CDH20, CDH9, CDHR1, CDK5R1, CDKN1B, CDR2, CEBPD, CELF3, CFI, CFLAR, CHD5, CHI3L1, CHPF2, CHSY1, CISD1, CKAP4, CLASP2, CLEC5A, CLIC1, CLNS1A, CNKSR2, CNTN1, COL4A1, COL4A2, COL5A1, COL5A2, COL6A2, COX15, CPPED1, CREB3L2, CRYL1, CSDC2, CSTF2T, CTSA, CTSD, CUEDC2, CUL2, CUL7, CUTC, CUX2, CWF19L1, CXXC4, CYP2E1, CYTIP, DCTD, DCTN3, DCTN6, DDB2, DDRGK1, DDX25, DGKI, DIP2C, DIPK1A, DLL3, DMAC2L, DNAJC12, DNAJC3, DNM3, DOCK3, DPP4, DPY19L1, DPYD, DRAM1, DUSP26, DUSP6, DYNLT3, EAPP, ECE1, EDEM1, EFEMP2, EFNB2, EHD2, EIPR1, ELAVL4, ELK3, EMILIN1, EMP3, ENDOG, ENPEP, EPHB1, ETV6, EVC, F11R, F3, FAIM2, FAM114A1, FAM13C, FAM149B1, FBXL15, FCHSD2, FDFT1, FGF12, FGF13, FKBP10, FKBP9, FLNA, FLRT1, FMOD, FN1, FNDC3B, FRS3, FSD1, FSTL1, FUT4, FYCO1, FZD1, FZD5, FZD7, GABARAPL2, GABBR1, GABRA3, GABRG2, GALNS, GALNT2, GBP1, GDAP1L1, GHITM, GLUD1, GNAL, GNAO1, GNG4, GNS, GPR162, GRB10, GREB1L, GRN, GSTA4, GUSB, GYS1, H2AC25, HDDC2, HEG1, HEXB, HK2, HRH1, HSF2, HSP90B1, HSPA12A, HSPA5, HSPB1, HSPG2, ICAM1, IDI1, IFI30, IFIT5, IFITM2, IFITM3, IGBP1, IGFBP2, IGFBP3, IL13RA1, IL17RA, IL1RAPL1, IL4R, IMPDH1, INA, INPP1, INPP5A, IQGAP1, IRF1, ITGA5, JPH3, KCNAB1, KCNB1, KCND2, KCNE4, KCNN1, KHDRBS2, KHNYN, KIF2A, KIN, KLHDC2, KLHDC3, KLHL23, KLRC3, LAMA2, LAMB1, LAMB2, LAMC1, LDHA, LGALS3, LGALS3BP, LHFPL2, LIMK2, LIMS1, LOX, LOXL1, LPP, LRP10, LRRFIP1, MACIR, MAGEH1, MAN2B1, MAP2K3, MAP3K6, MAPK10, MAPK8IP2, MDH1, MEOX2, MFSD1, MGAT1, MICALL2, MINDY3, MKNK2, MLEC, MLLT11, MMP14, MRC2, MRPL48, MRPS28, MSN, MSRB2, MVP, MXI1, MXRA5, MYH9, MYL12A, MYO1B, MYO1E, MYO1F, MYOF, MYT1, NAGA, NAMPT, NAP1L3, NDRG3, NECAP1, NIBAN1, NID2, NMT2, NNMT, NOD1, NOTCH3, NRP1, NRXN1, NT5C2, NT5M, NUDT11, OAT, OMG, OPCML, OSBPL3, OSMR, P4HA2, P4HB, PAK3, PARD6A, PCGF2, PCOLCE, PCSK5, PDE2A, PDGFRB, PDIA3, PDIA4, PDIA5, PDSS1, PEX19, PFN2, PGAM1, PID1, PIGB, PKD2, PLAUR, PLCB1, PLOD1, PLOD3, PLP2, PLSCR1, PLXNB2, PLXND1, PODXL2, POLR2F, PPA1, PPIC, PPP2R2D, PPP3CB, PRKCH, PRPSAP2, PSD, PSME3IP1, PTCD3, PTGER4, PYGL, RAB11FIP2, RAB27A, RAB33A, RAB3A, RADX, RALYL, RAP2B, RASL10A, RBM47, RBMS1, REEP4, REPS2, RIMS1, RIMS2, RIPK1, RNASE4, RNF5, RPN2, RPP30, RPP38, RPRD1A, RPRM, RPS6KA3, RPS6KA5, RRBP1, RUNDC3A, RWDD2A, S100A11, SBNO2, SCG3, SCN3A, SEC31A, SEC61A1, SEC61A2, SEL1L3, SEMA4G, SERPINE1, SERPING1, SERPINH1, SGSH, SH3GL2, SHFL, SHISAL1, SHOC2, SIRT1, SIRT4, SLC11A1, SLC12A7, SLC15A3, SLC25A24, SLC25A28, SLC25A4, SLC2A10, SLC2A3, SLC35D1, SLC35E1, SLC67A1, SLC8A2, SLC9A1, SLITRK5, SNAI2, SNAP91, SNCB, SOD2, SORCS3, SP100, SP140L, SPATS2L, SPTBN2, SRPX2, SSTR2, STAM, STAT5A, STC1, STEAP3, SUPV3L1, SUSD5, SWAP70, SYNPO, SYP, TAGLN, TAGLN2, TAGLN3, TBPL1, TCEAL1, TCIRG1, TDRKH, TEAD3, TENT5A, TGFBI, THBD, THBS1, THNSL1, THRA, THTPA, TIAL1, TIMM23, TIMP1, TMBIM1, TMED9, TMEFF1, TMEM151B, TMEM183A, TMEM214, TMEM59L, TMLHE, TNC, TNFAIP2, TNFAIP3, TNFAIP6, TNFRSF1A, TNFRSF1B, TOX3, TPP1, TRADD, TRIM37, TRIM38, TRIP10, TRIP4, TRIP6, TRPM4, TSC22D1, TSPAN4, TTC33, TYMP, UROS, UXT, VAMP2, VASP, VPS26A, WAC, WASF1, WDR1, WDR5B, WIPI1, WWTR1, YPEL1, ZC3HAV1, ZC4H2, ZFP36, ZMYND11, ZNF217, ZNF248, ZNF32, ZNF529, ZNF804A, ZNF821
